Gene lists read by software from the paper's tables and supplementary files (Rummagene). Names were converted to human gene symbols, whatever the organism studied; row order is not kept.

Genes (2233): AARD, ABAT, ABCA1, ABCA3, ABCA4, ABCA5, ABCA6, ABCA7, ABCA8, ABCB6, ABCC3, ABCC4, ABCC6, ABCD2, ABCE1, ABCG4, ABHD11, ABHD17C, ABHD4, ABTB1, ABTB2, ACBD7, ACCS, ACD, ACKR3, ACOT1, ACOT2, ACSS2, ACTA2, ACTBL2, ACTC1, ACTL6A, ACTR3B, ACTR3C, ACVRL1, ADAM23, ADAM33, ADAMTS10, ADAMTS12, ADAMTS13, ADAMTS15, ADAMTS6, ADCY1, ADCY9, ADGRL1, ADM2, ADORA1, ADRA1B, ADSS1, ADTRP, AFF2, AFG2B, AGFG2, AGPAT5, AIRIM, AK1, AKAP19, AKAP6, AKNAD1, AKR1B1, AKR1B10, AKR1C1, AKR1C2, AKR1C3, AKR1D1, ALDH16A1, ALDH1A1, ALDH1A3, ALDH6A1, ALDOC, ALG10B, ALPK2, ALYREF, AMDHD2, AMPD3, ANG, ANGPT1, ANGPT2, ANGPTL1, ANGPTL2, ANGPTL4, ANK1, ANKFN1, ANKRD18B, ANKRD34A, ANKRD37, ANKRD53, ANLN, ANO4, ANP32B, ANP32E, ANXA10, AP1S3, AP3M2, APC2, APCDD1L, APLN, APLP2, APOBEC3F, APOBEC3G, APOE, APOL1, APP, AR, ARFGEF3, ARG2, ARHGAP11A, ARHGAP19, ARHGAP22, ARHGAP24, ARHGAP27, ARHGAP33, ARHGAP42, ARHGAP5, ARHGAP6, ARHGEF25, ARHGEF39, ARL4C, ARL6IP1, ARMC12, ARPIN, ARRB1, ARRDC3, ARSA, ART4, ARVCF, ASB1, ASB14, ASF1B, ASIC1, ASPHD2, ASPM, ASPN, ASS1, ATAD2, ATAD3A, ATAD3B, ATAD5, ATF3, ATF5, ATOSA, ATP11C, ATP23, ATP8B1, ATP8B4, ATRIP, AUNIP, AURKA, AURKB, AXL, AZIN2, B3GALT2, B3GALT4, B3GALT5, B4GALNT1, B4GALT5, BACH2, BAMBI, BANK1, BARD1, BAZ1A, BBC3, BBS9, BCHE, BCL2, BCL2L11, BCL2L12, BCL6, BCL7A, BCO2, BDKRB2, BDNF, BEGAIN, BEND3, BEND6, BFSP1, BGN, BHLHE40, BHMT2, BICC1, BIRC3, BIRC5, BKGD, BLM, BMAL1, BMAL2, BMF, BMP6, BNIP3L, BOC, BOP1, BORA, BRCA1, BRCA2, BRD9, BRF2, BRI3BP, BRIP1, BRSK2, BTBD19, BTBD8, BTG1, BTG2, BTN3A1, BTN3A3, BUB1, BUB1B, BUD13, BYSL, C11orf96, C12orf56, C14orf132, C16orf86, C17orf107, C18orf54, C1QTNF1, C1QTNF2, C1QTNF6, C1R, C1RL, C1S, C1orf198, C1orf54, C21orf58, C2CD3, C3AR1, C3orf52, C3orf80, C4orf46, C5orf34, C8orf34, C9orf40, CA11, CAB39L, CABCOCO1, CABLES2, CACNA1C, CACNA2D4, CACYBP, CALB2, CALCOCO1, CALCRL, CALD1, CAMKK1, CAPN12, CAPN5, CAPS, CARD10, CARD6, CARF, CASP12, CASTOR2, CBFB, CBR3, CBX2, CCDC102B, CCDC110, CCDC112, CCDC120, CCDC134, CCDC136, CCDC137, CCDC138, CCDC14, CCDC146, CCDC15, CCDC150, CCDC158, CCDC170, CCDC18, CCDC180, CCDC184, CCDC34, CCDC40, CCDC77, CCDC80, CCDC85C, CCDC86, CCDC87, CCDC88C, CCDC9B, CCL2, CCL20, CCL26, CCL8, CCN1, CCN2, CCN4, CCNA1, CCNA2, CCNB1, CCNB2, CCND1, CCNE1, CCNE2, CCNF, CCNG2, CCNJ, CCNL1, CCPG1, CCT5, CCT6B, CD14, CD163L1, CD200, CD248, CD274, CD302, CD34, CD74, CDAN1, CDC14A, CDC20, CDC25A, CDC25C, CDC42BPG, CDC42EP5, CDC45, CDC6, CDC7, CDCA2, CDCA3, CDCA4, CDCA5, CDCA7, CDCA7L, CDCA8, CDH11, CDHR1, CDK1, CDK15, CDK18, CDK2, CDK5R1, CDKN1A, CDKN1C, CDKN2B, CDKN2C, CDKN3, CDON, CDT1, CDX1, CEBPB, CEBPD, CELF2, CELSR3, CEMIP, CEMIP2, CENPA, CENPE, CENPF, CENPH, CENPI, CENPK, CENPL, CENPM, CENPN, CENPO, CENPP, CENPQ, CENPU, CENPV, CENPW, CEP126, CEP128, CEP135, CEP15, CEP152, CEP19, CEP250, CEP55, CEP72, CEP83, CEP85, CEP89, CES4A, CFAP210, CFAP70, CFAP73, CFH, CFHR1, CFI, CGAS, CGN, CGNL1, CHAC1, CHAC2, CHAF1A, CHAF1B, CHD7, CHI3L1, CHMP1B, CHN1, CHN2, CHRNA1, CHRNA5, CHST1, CHST2, CHST6, CHTF18, CIART, CIDEB, CIMAP1B, CIMAP1C, CIMIP2A, CIP2A, CIT, CKAP2, CKAP2L, CKAP5, CKB, CKS1B, CKS2, CLCA2, CLCN6, CLCNKB, CLDN4, CLHC1, CLIC3, CLIP2, CLIP3, CLN5, CLN6, CLSPN, CLSTN3, CLTCL1, CLUH, CMIP, CMSS1, CMYA5, CNIH3, CNNM1, CNNM2, CNST, CNTN3, CNTNAP2, CNTRL, COA7, COL10A1, COL11A1, COL11A2, COL12A1, COL13A1, COL14A1, COL16A1, COL17A1, COL1A2, COL21A1, COL24A1, COL3A1, COL4A5, COL5A2, COL8A1, COL8A2, COLEC10, COQ3, CORIN, CORO1A, CORO2B, CORO6, COX7A1, COXFA4L2, COXFA4L3, CPA4, CPAMD8, CPAP, CPE, CPEB3, CPNE7, CPQ, CPT1C, CRABP2, CRACD, CRACR2B, CREB5, CREBRF, CREG2, CRISPLD2, CRYAB, CRYL1, CRYM, CSDC2, CSE1L, CSF1, CSF1R, CSPG4, CSRNP1, CSRNP3, CSTF2, CTF1, CTH, CTSK, CUEDC1, CUL7, CXADR, CXCL1, CXCL2, CXCL3, CXCL8, CXXC4, CXXC5, CYB5D2, CYBRD1, CYP27A1, CYSLTR2, CYYR1, DACH1, DACT1, DACT3, DAPK1, DAW1, DBF4, DBF4B, DBP, DCAF15, DCBLD2, DCK, DCLK1, DCLRE1A, DCLRE1B, DCN, DCTPP1, DDIAS, DDIT4, DDIT4L, DDR1, DDX11, DDX20, DDX21, DDX51, DDX55, DDX60L, DEK, DENND6B, DEPDC1, DEPDC1B, DEPDC7, DEPP1, DEPTOR, DERL3, DGCR8, DHCR7, DHFR, DHODH, DHRS11, DHRS2, DHRS3, DHX37, DHX58, DIAPH3, DIPK1A, DIRAS3, DISC1, DISP1, DIXDC1, DKC1, DKK2, DLG2, DLGAP5, DMC1, DMRT2, DNA2, DNAAF8, DNAH1, DNAH10, DNAJC12, DNAJC28, DNAJC9, DNHD1, DNM1, DNMBP, DNMT1, DNMT3B, DOCK2, DOCK9, DOHH, DONSON, DOP1B, DPF1, DPF3, DPP4, DPT, DPYSL4, DRAM1, DRAP1, DSCC1, DSE, DSN1, DSTN, DTL, DTYMK, DUS3L, DUS4L-BCAP29, DUSP1, DUSP2, DUSP4, DUSP5, DUSP8, DUT, DYRK1B, E2F1, E2F2, E2F7, E2F8, EBNA1BP2, ECHDC2, ECHDC3, ECT2, EDNRB, EEF2KMT, EEFSEC, EFEMP1, EFHC2, EFHD2, EFNB2, EFNB3, EFR3B, EGF, EGR1, EGR2, EGR3, EGR4, EHD3, EHF, EIF1AX, EIF5AL1, EIF6, ELFN2, ELMO3, EMC9, EME1, EMP1, ENDOG, ENO2, ENOPH1, ENPEP, ENPP4, EPAS1, EPHA2, EPHB1, EPHX1, EPHX2, EPOR, ERCC6L, EREG, ERFE, ERG, ERG28, ERI2, ESCO2, ESM1, ESPL1, ETV4, EVA1C, EVI2A, EVI2B, EXO1, EXOSC2, EXOSC5, EXOSC8, EXOSC9, EZH1, EZH2, EZR, F2RL2, FABP3, FABP5, FADS1, FAHD2B, FAIM2, FAM110A, FAM110B, FAM111A, FAM111B, FAM117B, FAM13C, FAM149A, FAM151B, FAM167A, FAM167B, FAM20A, FAM216A, FAM229A, FAM229B, FAM53A, FAM81A, FAM8A1, FANCA, FANCB, FANCD2, FANCE, FANCG, FANCI, FANCM, FANK1, FARSB, FAXC, FAXDC2, FBLN1, FBLN5, FBXL16, FBXL20, FBXL6, FBXO2, FBXO43, FBXO44, FBXO45, FBXO5, FDXACB1, FEN1, FERMT1, FGD4, FGF2, FGF7, FGFR3, FGFR4, FHL1, FIBCD1, FIBIN, FICD, FIGNL1, FILIP1, FILIP1L, FIRRM, FJX1, FKBP5, FLRT2, FMN1, FMOD, FN3KRP, FNDC10, FNIP2, FOLR3, FOS, FOSB, FOXC2, FOXD1, FOXM1, FOXN3, FOXO1, FOXO4, FOXP2, FRAS1, FRAT1, FRK, FRMD3, FRMD4A, FRY, FSCN2, FST, FSTL5, FTCD, FTH1, FTL, FZD4, FZD5, FZD9, G2E3, G6PD, GABARAPL1, GABBR2, GABRE, GABRQ, GADD45B, GADD45G, GAL, GAL3ST1, GALE, GALNT12, GALNT16, GALNT5, GARIN1A, GAS1, GAS2L3, GAS7, GASK1B, GATM, GBP2, GBP4, GCFC2, GCLM, GCNT1, GCNT2, GCOM1, GDF5, GDPD1, GEMIN4, GEMIN5, GEN1, GFI1, GGT7, GHR, GINS1, GINS2, GINS3, GINS4, GIP, GIPC2, GIPR, GJB2, GLA, GLI4, GLIS3, GLP2R, GLS, GLT8D2, GMNN, GMPR, GNA14, GNAQ, GNAZ, GNB1L, GOLGA8N, GPAT2, GPAT3, GPATCH11, GPATCH4, GPC2, GPER1, GPN3, GPR135, GPR155, GPR39, GPR68, GPRC5A, GPRIN1, GRAMD2B, GRHL1, GRIA1, GRIA3, GRIK2, GRIP2, GRK6, GRPR, GRWD1, GSN, GSTM2, GSTM3, GTSE1, GUCY1A2, GXYLT2, GYG2, H1-2, H1-4, H2AC20, H2AC6, H2AX, H2AZ1, H2BC11, H2BC12, H2BC15, H2BC21, H2BC4, H2BC5, H2BC7, H2BC8, H3C10, H3C6, H4C12, H4C5, H4C8, HAND2, HAS1, HAS2, HASPIN, HAT1, HAUS2, HAUS3, HAUS5, HAUS6, HAUS8, HBD, HBP1, HCFC1R1, HDAC5, HECA, HELLS, HERPUD1, HES1, HGH1, HHIP, HID1, HIF1A, HIRIP3, HJURP, HK2, HLA-DMA, HMBOX1, HMCN1, HMGA1, HMGA2, HMGB1, HMGB2, HMGB3, HMGN2, HMMR, HMOX1, HNRNPAB, HOOK2, HOXD11, HPDL, HROB, HS3ST1, HS3ST5, HSD11B1, HSD11B1L, HSD17B14, HSD17B2, HSD17B6, HSF2BP, HSF4, HSPA14, HSPA2, HSPB7, HSPB8, HSPD1, HTATIP2, HTR2B, HTRA1, HYDIN, HYLS1, ICAM1, ICAM5, ID1, ID2, ID3, ID4, IDUA, IER2, IER3, IFI44L, IFITM1, IFRD1, IFRD2, IGDCC4, IGF1, IGFBP3, IGFBP5, IGSF3, IKZF2, IL13RA2, IL18R1, IL1A, IL1B, IL1R1, IL1RAPL1, IL1RN, IL6, IMMP1L, IMP4, INA, INCENP, ING4, INO80C, INSYN2A, IP6K3, IQCC, IQCN, IQGAP2, IQGAP3, IQSEC2, IRAG1, IRF1, IRF2BPL, IRF9, ISYNA1, ITGA1, ITGA10, ITGA11, ITGA6, ITGB3BP, ITIH3, ITM2C, ITPKA, ITPR2, ITPR3, IZUMO4, JAG2, JAK3, JAKMIP2, JAKMIP3, JAM2, JCHAIN, JDP2, JHY, JMY, JPH1, JPH2, JPT1, JPT2, JUN, JUNB, JUND, KAZALD1, KCNAB2, KCND1, KCND2, KCNE4, KCNG1, KCNH5, KCNJ2, KCNN4, KCNQ5, KCNS2, KCNT2, KCTD12, KDM4D, KDM7A, KDM8, KHK, KIAA0513, KIAA0930, KIAA1549L, KIAA1755, KIF11, KIF14, KIF15, KIF17, KIF18A, KIF18B, KIF20A, KIF20B, KIF21B, KIF22, KIF23, KIF24, KIF26B, KIF2C, KIF4A, KIF4B, KIFC1, KIT, KIZ, KLC4, KLF10, KLF2, KLF4, KLF9, KLHDC1, KLHL23, KLHL24, KLHL25, KLHL38, KNL1, KNSTRN, KNTC1, KPNA2, KPNA4, KRT15, KRT17, KRT18, KRT19, KRT34, KRT7, KRT79, KRTAP2-3, L3MBTL1, LAMA2, LAMA4, LAS1L, LAYN, LBH, LBHD1, LCK, LCNL1, LCP1, LCTL, LDAF1, LDB2, LDHD, LDLRAD4, LENG9, LETM2, LFNG, LIF, LIG1, LIMA1, LIMS2, LIMS4, LIN54, LIN9, LINGO2, LIPC, LIPE, LMBRD1, LMNB1, LMNB2, LMNTD2, LMO3, LMOD1, LMTK3, LOXL1, LOXL4, LPAR2, LPCAT3, LPIN3, LPXN, LRFN5, LRP3, LRP4, LRR1, LRRC17, LRRC32, LRRC37A3, LRRC40, LRRC45, LRRC56, LRRC8B, LRRC8C, LRRCC1, LRRIQ1, LRRN3, LRRN4CL, LRRTM2, LRTM3, LSAMP, LSM11, LSP1, LUM, LURAP1L, LY6K, LYAR, LYL1, LYNX1, LYPD1, LYRM7, LYRM9, LZTS1, LZTS3, MACROD2, MAD2L1, MAF, MAFF, MAGED2, MAGIX, MAGOHB, MALL, MALT1, MAMDC2, MAML3, MAN1A1, MANBA, MANSC1, MAOA, MAP1A, MAP3K7CL, MAP3K8, MAP7D2, MAPK10, MAPRE3, MAPT, MASP1, MAST4, MASTL, MBOAT1, MCHR1, MCL1, MCM10, MCM2, MCM3, MCM4, MCM5, MCM6, MCM7, MCM8, MCMBP, MCTP1, MCTP2, MCUB, MDGA1, MDM2, ME1, ME3, MED12L, MED26, MEDAG, MEIS3, MELK, MEST, MET, METTL1, MEX3D, MFAP4, MFSD2A, MGARP, MGP, MIA2, MICAL2, MID2, MIDEAS, MIDN, MILR1, MINDY1, MIS18A, MKI67, MKLN1, MLC1, MLLT3, MMP10, MMP3, MMS22L, MNS1, MOAP1, MOB3B, MOV10L1, MOXD1, MPP4, MPP7, MPZL1, MR1, MRC2, MRE11, MRGPRF, MRM1, MRPL12, MRPL15, MRPS24, MRPS6, MRTO4, MSANTD1, MSC, MSH2, MST1, MT1A, MT1E, MT1X, MTAP, MTBP, MTERF3, MTFP1, MTFR2, MTHFD1, MTHFR, MTUS2, MUC1, MX2, MXD1, MXD3, MXD4, MXI1, MYB, MYBBP1A, MYBL1, MYBL2, MYBPH, MYCL, MYEF2, MYEOV, MYH15, MYH16, MYH7B, MYLIP, MYLK2, MYO15B, MYO19, MYO5B, MYO7A, MYOCD, MYPN, MZT1, N4BP3, NAA15, NAALAD2, NACAD, NADK2, NAGS, NALCN, NASP, NATD1, NAV2, NBR1, NCAPD2, NCAPD3, NCAPG, NCAPG2, NCAPH, NCAPH2, NCEH1, NCOA3, NCOA7, NCOR2, NDC1, NDC80, NDOR1, NDRG1, NDRG2, NEBL, NECTIN1, NEFH, NEFM, NEIL1, NEIL3, NEK2, NEK8, NELL2, NEMP1, NEO1, NES, NETO2, NEURL1B, NFATC4, NFE2L2, NFIL3, NFKBIA, NFKBIZ, NGEF, NHSL2, NIP7, NIPSNAP3B, NLE1, NLGN2, NMRK1, NMU, NNMT, NOC2L, NOC3L, NOCT, NOL11, NOL8, NOLC1, NOP16, NOP56, NOP58, NOPCHAP1, NOTCH3, NOTUM, NPAS2, NPAS3, NPIPB15, NQO1, NR1D1, NR1H3, NR2C2AP, NR2F1, NR4A1, NR4A2, NR4A3, NRIP2, NRM, NSD2, NSMCE4A, NT5C2, NT5DC3, NT5M, NTMT1, NTNG2, NTRK3, NUAK2, NUCLEOLIN, NUDT7, NUF2, NUP107, NUP155, NUP160, NUP188, NUP35, NUP50, NUP62, NUP85, NUPR1, NXPE4, NYAP1, NYNRIN, OAS1, OAS2, OBI1, OBSCN, OCEL1, ODAM, ODC1, ODF2, OGN, OIP5, OLFM2, OLR1, OPCML, OPLAH, OPRL1, OR51E2, ORAI3, ORC1, ORC5, ORC6, OSBP2, OSBPL10, OSR2, OSTC, OTUD1, OTUD6B, P2RX6, P3H1, P3H2, P4HA1, PA2G4, PABIR2, PADI1, PADI2, PAG1, PAM, PAMR1, PANX2, PAQR4, PAQR6, PARM1, PARP1, PARP14, PARP2, PARPBP, PASK, PATJ, PBK, PBXIP1, PC, PCDH10, PCDH18, PCDH7, PCDHGA1, PCDHGA10, PCDHGA2, PCDHGA3, PCDHGA4, PCDHGA5, PCDHGA7, PCDHGB1, PCDHGB7, PCLAF, PCMTD1, PCMTD2, PCNA, PCSK4, PCSK6, PCSK9, PCYT1B, PDCD4, PDE1A, PDE1C, PDE3A, PDE3B, PDE4DIP, PDE5A, PDE7A, PDF, PDGFD, PDGFRA, PDGFRB, PDGFRL, PDIA5, PDIK1L, PDK4, PDPN, PDSS1, PDZD7, PDZRN3, PECAM1, PELI2, PER1, PES1, PFAS, PFKP, PGAM5, PGAP4, PGF, PGGHG, PGM2L1, PHF19, PHF21A, PHRF1, PIF1, PIGW, PIK3C2B, PIK3IP1, PIK3R1, PIK3R3, PIM1, PIMREG, PINX1, PIP5KL1, PIPOX, PIR, PJVK, PKD1L2, PKD2, PKIG, PKMYT1, PKN3, PKP1, PKP2, PKP4, PLA2G3, PLA2G6, PLA2R1, PLAAT4, PLAG1, PLAT, PLAU, PLAUR, PLB1, PLCD4, PLCG2, PLD3, PLD6, PLEK2, PLEKHA6, PLEKHB1, PLEKHH2, PLEKHN1, PLGRKT, PLK1, PLK3, PLK4, PLOD2, PLP2, PLPP1, PLPPR2, PLSCR4, PLXDC2, PLXNA4, PLXNB3, PLXNC1, PM20D2, PMAIP1, PMFBP1, PNMA8B, PNPLA3, PNPLA7, PNRC1, POC1A, PODN, PODNL1, PODXL, PODXL2, POLA1, POLA2, POLD1, POLD2, POLD3, POLE, POLE2, POLE3, POLQ, POLR1B, POLR1E, POLR1G, POLR2D, POLR3G, POLR3K, POP7, POPDC3, PPARA, PPARGC1B, PPFIA4, PPIC, PPIH, PPP1R14B, PPP1R15B, PPP1R36, PPP1R3F, PRC1, PRDM1, PRDM6, PRELP, PRICKLE1, PRIM1, PRIM2, PRIMPOL, PRMT3, PROS1, PROSER2, PROX1, PRPF4, PRR11, PRR15, PRR22, PRRG4, PRRT1, PRRT3, PRSS22, PRSS3, PRSS35, PRUNE2, PRXL2A, PSD, PSD3, PSD4, PSMC3IP, PSORS1C1, PSRC1, PTAFR, PTBP1, PTCHD4, PTGER4, PTGES, PTGFR, PTGIR, PTGR1, PTGS1, PTGS2, PTHLH, PTK2B, PTK7, PTMA, PTP4A3, PTPN13, PTPN22, PTPRE, PTPRN, PTPRQ, PTPRR, PTTG1, PURG, PUS1, PUS7, PYGM, QPRT, QRICH2, RAB17, RAB26, RAB33A, RAB36, RAB38, RAB3D, RAB9B, RACGAP1, RAD18, RAD51, RAD51AP1, RAD54B, RAD54L, RAD9A, RADX, RAET1G, RAMP1, RAN, RANBP1, RANBP3L, RANGAP1, RAP1GAP2, RAPGEF3, RAPGEF4, RARB, RARRES1, RARRES2, RASD1, RASEF, RASGRF1, RASGRF2, RASGRP2, RASL11A, RASSF1, RASSF4, RASSF5, RBBP8, RBL1, RBM38, RBMX, RCAN1, RCC1, RCCD1, RCL1, RDH10, RECK, RECQL4, REEP4, RELN, RERG, RETREG1, REXO5, RFC2, RFC3, RFC4, RFC5, RFTN2, RFWD3, RFX8, RGCC, RGMB, RGS16, RGS2, RGS4, RHBDD2, RHBDL1, RHOB, RHOBTB1, RHOD, RHOJ, RIBC1, RIBC2, RIGI, RIMS3, RIPOR3, RIT1, RMI1, RMI2, RND2, RNF112, RNF138, RNF150, RNF180, RNF207, RNF217, RNFT2, ROBO2, ROBO4, ROM1, RORA, RPA1, RPA2, RPF2, RPL17, RPL36A, RPL39L, RPP30, RPS17, RPS6KA4, RPS6KL1, RRAD, RRM1, RRM2, RRP1, RRP15, RRP1B, RRP7A, RRP9, RRS1, RSRP1, RTKN2, RTL3, RTN1, RTN2, RTTN, RUMY1, RUMY2, RUMY3, RUMY4, S100A4, S1PR3, SAC3D1, SACK1D, SACK1G, SACS, SAMD14, SAMTOR, SAPCD2, SASH1, SASS6, SAT1, SATB1, SBSN, SCART1, SCD, SCLT1, SCN2A, SCPEP1, SCRG1, SCRIB, SCUBE3, SDC2, SDF2L1, SEC14L2, SECTM1, SEL1L3, SELENBP1, SELENOM, SELENOP, SEMA3A, SEMA3B, SEMA3D, SEMA4G, SEMA7A, SEPTIN4, SERPINB2, SERPINB7, SERPINB9, SERPINF1, SERPING1, SESN2, SESN3, SETBP1, SETMAR, SF3A1, SFMBT1, SFN, SGCD, SGK1, SGO1, SGO2, SH2D5, SH3BGRL, SH3TC2, SH3YL1, SHANK1, SHC2, SHCBP1, SHF, SHFL, SHISA4, SHOC1, SHPK, SIGLEC15, SIPA1L3, SIRT4, SIVA1, SKA1, SKA3, SLBP, SLC12A8, SLC14A1, SLC15A3, SLC16A13, SLC16A4, SLC16A6, SLC16A9, SLC17A5, SLC19A1, SLC1A3, SLC22A17, SLC22A3, SLC25A13, SLC25A19, SLC25A21, SLC25A27, SLC25A45, SLC27A2, SLC28A3, SLC29A1, SLC29A2, SLC2A10, SLC2A12, SLC2A3, SLC2A8, SLC35F2, SLC35F3, SLC37A2, SLC38A4, SLC39A8, SLC40A1, SLC44A1, SLC45A1, SLC46A3, SLC48A1, SLC49A3, SLC4A4, SLC5A3, SLC5A6, SLC67A1, SLC6A17, SLC6A6, SLC6A9, SLC7A11, SLC7A2, SLC7A4, SLC7A7, SLC7A8, SLC9A9, SLCO4A1, SLF1, SLFN13, SLIT3, SLITRK3, SLITRK5, SMAD7, SMARCA1, SMC1A, SMC2, SMC4, SMCHD1, SMIM1, SMIM10L2B, SMIM14, SMIM38, SMIM43, SMPDL3A, SMS, SMTN, SMURF2, SNAI1, SNAI2, SNCG, SNRPB, SNRPD1, SNRPN, SNTG2, SNX10, SNX29, SNX5, SOCS3, SOD2, SORBS1, SORBS2, SOX11, SOX5, SOX9, SPAG4, SPAG5, SPATA12, SPATA18, SPC24, SPC25, SPDL1, SPECC1, SPEG, SPIN2A, SPOCK3, SPRY1, SPRYD3, SPTA1, SRGAP1, SRGAP3, SRPX2, SRSF1, SSC5D, SSPN, SSTR1, ST6GALNAC3, ST6GALNAC5, STAB1, STAMBPL1, STAR, STARD10, STARD8, STAT2, STC1, STC2, STIL, STK17A, STK32B, STK33, STMN1, STMN3, STON1, STRA6, STRBP, STRIP2, STX11, STX1A, STX1B, STXBP5L, SULF1, SULF2, SULT1A1, SUPT16H, SUSD5, SUV39H1, SUV39H2, SVEP1, SVIL, SVIP, SYNGR1, SYNPO, SYNPO2, SYT11, SYT12, SYT4, SYTL5, TACC2, TACC3, TACSTD2, TADA2A, TAF1D, TAF4B, TAFA5, TAGLN2, TAGLN3, TAPBP, TBC1D17, TBC1D31, TBC1D3D, TBC1D3L, TBC1D8B, TBX3, TCEA3, TCEAL3, TCF19, TCF7, TCHH, TCHP, TCOF1, TCP11L2, TDO2, TDP1, TDRKH, TEDC1, TEDC2, TELO2, TENM2, TESK2, TET1, TFAM, TFAP4, TGFB3, TGFBR3, THAP10, THBD, THBS1, THBS3, THEM6, THOP1, THRA, TIAM1, TICRR, TIMELESS, TIMM10, TIMM21, TIMP4, TINAGL1, TIPARP, TIPIN, TK1, TLCD2, TLNRD1, TLR1, TLR3, TLR6, TM7SF2, TMEM102, TMEM107, TMEM119, TMEM130, TMEM140, TMEM151A, TMEM156, TMEM171, TMEM187, TMEM201, TMEM217, TMEM25, TMEM255B, TMEM26, TMEM37, TMEM45A, TMEM47, TMEM59, TMEM86A, TMEM92, TMPO, TMT1A, TMTC1, TMTC2, TNC, TNF, TNFAIP2, TNFAIP3, TNFRSF10D, TNFRSF11B, TNFRSF12A, TNFRSF14, TNFSF13B, TNFSF9, TNS3, TOB1, TOE1, TOM1, TOMM40, TONSL, TOP2A, TOPBP1, TP53INP1, TP53INP2, TPD52, TPD52L1, TPRKB, TPST1, TPX2, TRAF2, TRAIP, TRANK1, TRAPPC6A, TREM1, TRIB1, TRIB2, TRIL, TRIM22, TRIM29, TRIM36, TRIM55, TRIM59, TRIP13, TRMT61A, TRMU, TRO, TROAP, TRPA1, TRPS1, TSC22D3, TSC22D4, TSHZ2, TSPAN1, TSPAN10, TSPAN6, TSPOAP1, TSPYL2, TSR1, TTC34, TTF2, TTK, TTLL1, TTLL12, TTLL3, TUBA1B, TUBA1C, TUBB, TUBB3, TUBB4B, TVP23C, TWNK, TYMS, TYRP1, UAP1, UBA7, UBALD1, UBASH3B, UBE2C, UBE2H, UBE2S, UBE2T, UBIAD1, UBR7, UCHL1, UCHL5, UHRF1, UMPS, UNG, UPB1, URB2, USP1, USP13, USP2, USP51, UST, UTP14A, UTP20, VAMP1, VAV2, VCAM1, VGLL3, VGLL4, VMAC, VMP1, VPS9D1, VRK1, VSIG10L, VSIR, VTN, WBP1, WDHD1, WDR3, WDR4, WDR43, WDR5, WDR62, WDR76, WDR97, WHRN, WNT2B, WNT5B, WNT7B, WRAP53, WWC1, XAF1, XKR6, XRCC2, XRCC3, XRCC4, YEATS4, YPEL1, YPEL2, YPEL3, YPEL5, ZBTB20, ZBTB3, ZBTB9, ZC3H12A, ZC3H12B, ZCCHC24, ZDBF2, ZFHX2, ZFP14, ZFP36, ZFP36L1, ZGRF1, ZHX2, ZMAT3, ZMYND19, ZNF100, ZNF114, ZNF154, ZNF219, ZNF224, ZNF233, ZNF235, ZNF273, ZNF281, ZNF284, ZNF296, ZNF334, ZNF367, ZNF396, ZNF404, ZNF425, ZNF460, ZNF467, ZNF471, ZNF486, ZNF530, ZNF540, ZNF546, ZNF548, ZNF554, ZNF560, ZNF571, ZNF574, ZNF627, ZNF630, ZNF641, ZNF66, ZNF681, ZNF695, ZNF696, ZNF714, ZNF724, ZNF726, ZNF730, ZNF843, ZNF844, ZNF846, ZNF85, ZNF883, ZNF90, ZNRF3, ZSWIM4, ZWILCH, ZWINT, ZYG11A
Column: 13287_2024_4109_MOESM2_ESM.xlsx-Figure_3a_left-Figure_3a_Heat_map_of_the_altered_mRNAs

Genes (31): AKR1B1, AMOT, COXFA4L3, CSRNP1, EDN1, EGR2, FERMT1, GNA14, GPRC5A, ID3, KBTBD8, KDR, KLF10, KLHL15, LIF, LOXL4, LYPD1, MAGED4, MAP2K6, MFAP5, MIDEAS, MN1, NIBAN1, NOCT, NR4A1, NR4A3, NTN4, NTRK3, PRSS35, RELT, SERF1B
Column: 13287_2024_4109_MOESM2_ESM.xlsx-Figure_3a_right-Figure_3a_Heat_map_of_the_altered_mRNAs

Genes (12): EDN1, KDR, LIF, MAP2K6, MAP3K8, MAPK10, NFKBIA, NR4A1, PIK3R1, TGFB3, TNF, TNFAIP3
Column: 13287_2024_4109_MOESM2_ESM.xlsx-Figure_3e-Figure_3e_Relative_mRNA_levels_of_indicated_genes

Genes (57): ABAT, ADCY1, ADCY9, ADSS1, AK1, ALDH6A1, AMPD3, ARG2, ASS1, AZIN2, BHMT2, CHAC1, CHAC2, CKB, CTH, DCK, DCTPP1, DHODH, DNMT1, DNMT3B, DTYMK, DUT, ENOPH1, ENPP4, G6PD, GCLM, GGT7, GLS, GMPR, GSTM2, GSTM3, GUCY1A2, MAOA, MTAP, NT5C2, NT5M, ODC1, OPLAH, P4HA1, PDE1A, PDE1C, PDE3A, PDE3B, PDE5A, PDE7A, PFAS, PIPOX, RRM1, RRM2, SAT1, SMS, TDO2, TK1, TYMS, TYRP1, UMPS, UPB1
Column: 13287_2024_4109_MOESM2_ESM.xlsx-Figure_3f-Figure_3f_Heat_map_of_relative_mRNAs_levels_of_indicated_genes

Genes (18): AKR1B1, COXFA4L3, CSRNP1, EGR2, FERMT1, GNA14, GPRC5A, ID3, KLF10, LIF, LOXL4, LYPD1, MIDEAS, NOCT, NR4A1, NR4A3, NTRK3, PRSS35
Column: 13287_2024_4109_MOESM2_ESM.xlsx-Figure_4c-Figure_4c_Heat_map_showing_dis-regulated_genes_across_different_passages_of_MSCs

Paper: PMC11656856
